Paper: PMC10746608 (part 36 of 37)
Source: Rummagene, which extracts columns of genes from supplementary tables. Genes are given as human symbols even where the study used another organism, and not in the table's order.

Column: 427_2023_709_MOESM3_ESM.xlsx-ChEA_analysis-Unnamed_83
Genes (95): ABCB10, ACSF3, ACTA1, AHCY, AKAP1, ALK, AMACR, ANKRD2, ARHGAP26, ARID1B, BMPR1B, CASP7, CENPM, CEP68, CHD7, COL22A1, COQ10B, CRH, DLGAP1, DLL3, DNAH9, DNAJA1, ETV4, FABP5, FAF1, FAT4, FGA, FGD6, FSTL4, GAK, GDNF, GRIK2, HAS2, HIPK2, IGF1, IGSF9B, INHBC, KYNU, LAMC3, LIN28B, LRP1B, LRRC36, LYST, MAFK, MATN2, MBD2, MC1R, MFAP3, MOB4, NCOA6, NIPA2, NOSTRIN, NR2F2, NRG4, NUP133, PAFAH2, PCSK5, PDE5A, PDRG1, PIK3C3, PLEKHM3, PLXNA4, PPARD, PRKAG1, PRKAG3, PRX, PTPRR, RASGEF1B, RET, RNF144B, RSL1D1, SDAD1, SEMA3D, SKI, SLC25A38, SLC35F5, SLC43A1, SLCO1A2, SMG6, SURF2, SYNJ2, TAOK1, TBXAS1, TEX14, TH, TLX3, TNFRSF9, TUBGCP5, USP45, VWC2, WDR17, WNK2, ZC3H3, ZFAT, ZNF521

Column: 427_2023_709_MOESM3_ESM.xlsx-ChEA_analysis-Unnamed_84
Genes (98): ACAD8, ACSS2, AKAP1, ALK, ANKS4B, APOBEC4, ARHGAP26, BRCA1, CAV1, CCDC38, CD36, CENPE, CETN3, CHD7, CLK3, COL9A3, COMMD1, CROCC, CYP1A2, CYP26C1, DCC, DCST1, DDC, DNAJB9, DUSP19, ECHDC1, EIF2S2, FABP5, FAM131B, FAT4, FCHSD2, FER, FGF13, FGF18, FGFBP3, GAK, GDNF, GPR139, GPRC5B, GRHL3, HPS5, HSPD1, IGF1, IGSF9B, ITGBL1, LINGO2, LRRC32, MAFK, MAP3K1, MAPK10, MATN2, MFAP3, MRPL52, MSRB3, MYOF, NCAPD3, NFKBIZ, NOSTRIN, NRXN1, NUMB, NUP54, PCSK5, PDE5A, PDRG1, PEX7, PHF2, PJA2, PPP2CA, PRKAG1, PSMB7, PSTK, PTPRS, RAB3GAP1, REEP1, RET, ROBO1, RRN3, RSL1D1, RSPO2, RYR1, SAE1, SDAD1, SGCD, SLC35F5, SLC67A1, SMG6, SRP72, SYNJ2, TEX14, TNFRSF9, TRMT61A, TRPV6, TUBGCP5, UBXN10, WNK2, ZC3H3, ZFAT, ZZEF1

Column: 427_2023_709_MOESM3_ESM.xlsx-ChEA_analysis-Unnamed_85
Genes (91): AHCY, ALDH18A1, ANKS4B, ARB2A, ARHGAP26, ARID1B, ASAP1, BAZ1B, BTAF1, CENPM, CEP68, CETN3, CNGA2, COBL, COIL, COMMD1, CPEB3, CUX2, CYP1A2, CYP26A1, DCC, DOCK2, ECHDC1, EIF2S2, ELF2, F9, FAF1, FBXO31, FGF18, FSTL4, GAK, GPRC5A, GRIK2, HIPK2, HMGA2, HS3ST4, HSPD1, IGF1, KDM6B, KIF1C, KLF4, LATS2, LIN28B, LRIG3, LSM3, LYST, MAFK, MC1R, MC4R, METAP2, MFAP3, MSRB3, MYO9A, NRXN1, PCDHB4, PDE4D, PDE5A, PDE7B, PEX7, PHF20, PIK3C3, PLA2G2E, PLEKHM3, POMC, PPFIBP1, PPM1D, PPP1R13B, PPP2CA, PRKAG1, PRMT3, PSTK, PTPN4, RASGEF1B, RCSD1, RNF144B, ROBO1, RYR1, SDAD1, SDK2, SENP7, SLC43A1, SLCO1A2, SPTAN1, SREBF1, SUSD3, TBXAS1, TCTN1, TH, TLX3, WNK2, ZC3H3

Column: 427_2023_709_MOESM3_ESM.xlsx-ChEA_analysis-Unnamed_86
Genes (90): ACTA1, ANKRD50, ARHGAP26, BMPR1B, CETN3, CHD7, CKB, COQ10B, CPEB3, CTTN, CYP26A1, DACT1, DBI, DCST1, DLGAP1, DNAH9, DNAJA1, DOCK2, ECHDC1, EEA1, ETNPPL, FABP5, FCHSD2, FGD6, FGF18, FGFBP3, FOXJ3, GDNF, GNG4, GRIK3, HIPK2, HSPE1, IGHMBP2, IGSF9B, INHBC, JPH3, KDM6B, KIF22, KIT, KITLG, LATS2, LIMD1, LIN28B, MC4R, METAP2, MFAP3, MMP16, MSRB3, MYO15A, MYOF, NCAPD3, NFKBIZ, NIPBL, NOL4, NUP133, OR51A7, PAX2, PDE4D, PDE4DIP, PDE7B, PPARD, PPP2CA, PRKG2, PSMB7, PTPN4, RRN3, RTP3, SCPEP1, SDK2, SENP5, SERINC3, SKI, SLC6A1, SLCO1A2, SMG6, SREBF1, TAOK1, TBC1D9, TBXAS1, THBS2, TMEM71, TRA2B, TRIM59, TRMT61A, TTC39A, TYRP1, VWC2, WFDC8, ZC3H3, ZFAT

Column: 427_2023_709_MOESM3_ESM.xlsx-ChEA_analysis-Unnamed_87
Genes (87): ACTA1, ADAMTSL3, AKAP1, ALDH18A1, ANKRD2, ARID1B, BMPR1B, BTAF1, CKB, COBL, COIL, COL11A1, COL9A3, CROCC, CTTN, CUX2, DUSP19, EPS15, FABP5, FAF1, FAT4, FBXO31, FCHSD2, FER, FGD6, FGF18, FSTL4, GPRC5B, GRHL3, GRID1, GRIK3, HIPK2, HOPX, HS3ST4, HSPA13, IGSF9B, ITGA9, KIAA1549, KIT, KLF4, LAMC2, LIN28B, MATN2, MC4R, MFAP3, MKKS, MSRB3, MSTN, NOL4, NOSTRIN, NRG2, NT5DC2, NUP54, PDE5A, PIK3C3, PLEKHM3, POLI, POLR1E, PRMT3, PTPN4, PTPRR, RAB3GAP1, RASGEF1B, REEP1, RSL1D1, SAE1, SCPEP1, SDK2, SIAE, SKI, SLC22A15, SLC43A1, SMG6, SPTAN1, TBXAS1, TCOF1, TCTN3, TFCP2L1, TLX3, TMEM114, TYK2, WNK2, YWHAH, ZFAT, ZNF516, ZNF521, ZZEF1

Column: 427_2023_709_MOESM3_ESM.xlsx-ChEA_analysis-Unnamed_88
Genes (87): ABCB10, ACSS2, AMACR, ANKRD50, ARB2A, ARHGAP26, ATL1, BAZ1B, BPI, BRCA1, BTAF1, CASP7, CCDC38, CD36, CENPM, CEP68, CHD7, CROCC, CRYM, CTTN, DLGAP1, DNAJB9, ECHDC1, ETV4, FAF1, FCHSD2, FGD6, FGF18, FSTL4, GRIK2, HSPD1, IGSF9B, ITGA9, ITGBL1, KDM3A, KIF22, KIT, KITLG, KRIT1, LAMC2, LHFPL3, LIMD1, LMF1, LRIG3, LRP1B, MAFK, METAP2, MFAP3, MKKS, MSRB3, NFKBIZ, NIPBL, NOL4, NRG4, NRXN1, NUP54, OLIG1, PARP12, PDE7B, PJA2, PLEKHH1, PLEKHM3, POMC, PPFIBP1, PRMT3, RAB3GAP1, RASGEF1B, RFTN2, ROBO1, RSL1D1, SAE1, SDK2, SEMA3D, SENP5, SLC35F5, SMG1, TAOK1, THBS2, TLX3, TRIM59, TRMT61A, TUBGCP5, URB2, USP45, WNK2, XPO6, YWHAH

Column: 427_2023_709_MOESM3_ESM.xlsx-ChEA_analysis-Unnamed_89
Genes (80): ABCB10, ACOX2, ACOX3, AKAP1, ALDH18A1, AMACR, ANKRD2, ARID1B, ASAP1, BAZ1B, BCAP31, CD36, CENPM, CETN3, CHD7, CKB, CLK3, COA5, COBL, COQ10B, CPEB3, CRH, CUX2, CYP26A1, DBI, DDC, DLL3, DOCK2, EDN3, EEA1, EIF2S2, EPS15, FABP5, FGF18, FOXJ3, GLRA1, INHBC, JPH3, KDM6B, KITLG, LRIG3, LRP1B, LYST, MAFK, METAP2, MFAP3, MVK, NOSTRIN, NRG2, NUP54, PAX2, PAX3, PCDHB4, PDE4D, PDRG1, PLAG1, PLEKHM3, POLI, POLR1E, PPFIBP1, PPM1D, PSMB7, RAB3GAP1, RASGEF1B, RCSD1, ROBO1, SDK2, SETBP1, SGCD, SYNM, TCTN1, TCTN3, TFCP2L1, TMEM114, TMEM71, TNKS2, TRMT61A, TYRP1, VWC2, XPO6

Column: 427_2023_709_MOESM3_ESM.xlsx-ChEA_analysis-Unnamed_90
Genes (86): ACAD8, AHCY, ALDH16A1, ALDH18A1, ANKRD50, ATL1, BMPR1B, BPI, CD36, CDRT4, CENPM, CEP68, COQ10B, CUX2, DLGAP1, DTD1, ECHDC1, ETV4, EVC2, FABP5, FAT4, FGF13, FSTL4, GAK, GRID1, GRIK2, HAS2, HSPD1, IGSF9B, KIF22, KIT, KITLG, KRIT1, LIMD1, LRRC36, MATN2, MC1R, MED23, METAP2, MKKS, MYOF, NFKBIZ, NIPA2, NIPBL, NT5DC2, NUP54, PAFAH2, PAX2, PCSK5, PDE7B, PHF20, PLAC8L1, PLEKHM3, POLR1E, PPARD, PPM1D, PPP2CA, PRKG2, PRX, RALY, RASGEF1B, REEP1, RNF103, RRN3, SAE1, SCARB2, SDK2, SENP5, SENP7, SIAE, SLC67A1, SLC6A1, SRP72, SUN3, TBC1D9, TF, TFCP2L1, TMEM182, TMEM71, TRDN, TTC39A, VWC2, WASF3, WNK2, WWC1, ZFAT

Column: 427_2023_709_MOESM3_ESM.xlsx-ChEA_analysis-Unnamed_91
Genes (78): ACSS2, ADAMTSL3, AHCY, ANKRD50, ATL1, BTAF1, CCNT2, CERS3, CIB4, CKB, COIL, COL11A1, COL22A1, COMMD1, COX4I1, CPEB3, CROCC, CYP26A1, DACT1, DCC, DTD1, EPS15, ERBB4, EVC2, FAT4, FER, FGA, FGF18, GDNF, GLRA1, GPRC5A, HSD3B7, IGSF9B, JAM3, KIF27, LAMC2, LIMD1, LRRC32, MAFK, MFAP3, MTIF2, NFKBIZ, NIPBL, NUMB, NUP54, NXPE3, PDE4D, PDE4DIP, PDE5A, PDRG1, PEX7, PLEKHM3, POLI, PRKAG3, PRMT3, PSMB7, RELT, RRN3, RSPO2, SDK2, SENP5, SF3B1, SKI, SLC6A1, SLCO1A2, SMG1, SRP72, TAOK1, TEX14, TH, THBS2, TMEM114, TRDN, TRMT61A, ULBP3, VWC2, XPO6, ZP2

Column: 427_2023_709_MOESM3_ESM.xlsx-ChEA_analysis-Unnamed_92
Genes (75): ACOX3, AHCY, ALDH18A1, AMBRA1, ANKRD2, APEH, BAZ1B, BTAF1, CDRT4, CERS3, COL22A1, COL6A3, CPEB3, ECHDC1, EEA1, ELF2, EPS15, FAF1, FGD6, FGF13, GNG4, GRHL3, GRIK2, HAS2, KDM6B, KIF1C, LIMD1, LINGO2, MATN2, MC1R, MED23, METAP2, MFAP3, MRPL52, MSRB3, MYBPC1, MYOF, NCAPD3, NR3C1, PCSK5, PDE4D, PDRG1, POLI, POMC, PPP2CA, PRKAG3, PRKG2, PTPRR, RASGEF1B, RELT, RET, RNF144B, RRN3, SAE1, SCPEP1, SDK2, SEC24A, SENP5, SERINC3, SF3B1, SKI, SLC43A1, SLC6A1, STAB1, SUN3, TBC1D9, TBXAS1, TLX3, TRA2B, TUBGCP5, TXNRD2, VWC2, WASF3, YWHAH, ZMYND10

Column: 427_2023_709_MOESM3_ESM.xlsx-ChEA_analysis-Unnamed_93
Genes (72): ACAD8, ALK, ASAP1, BRCA1, CEP68, COIL, COL14A1, COQ10B, CPEB3, CUX2, DNAJB9, DOCK2, ERBB4, ETV4, FABP5, FBXL22, FCHSD2, FCRL4, FGF18, FGFBP3, FOXD3, GAK, GRHL3, HIPK2, HSPD1, IGHMBP2, JAM3, KDM3A, KIF22, LATS2, LCLAT1, LRIG3, MAP3K1, MATN2, METAP2, MRPL52, NCAPD3, NFKBIZ, NOSTRIN, NR3C1, NUMB, NUP133, NXPE3, OPCML, PAX3, PCSK5, PDE4D, PDE4DIP, PDE7B, PEX7, PHF2, PRKAG3, PRKG2, PTPN4, RCSD1, RELT, ROBO1, RRN3, SDK2, SERINC3, SLC22A13, SLCO1A2, SNAP29, THBS2, TMEM114, TNKS2, TXNRD2, TYK2, UBXN10, VWC2, WASF3, XPO6

Column: 427_2023_709_MOESM3_ESM.xlsx-ChEA_analysis-Unnamed_94
Genes (70): AHCY, AKAP1, ALDH18A1, ANKRD50, BAZ1B, BCAP31, BMPR1B, COL22A1, DACT1, DLGAP1, EDN3, EEA1, ETV4, EYA1, FGF13, GAK, GDNF, GPRC5B, HAS2, IMMP2L, IPO4, IQCB1, JAM3, KDM6B, KIT, KLF4, LIMD1, LINGO2, LMF1, LYST, MAPK10, MBD2, MMP16, MSRB3, MVK, MYLK3, MYOF, NCOA6, NFKBIZ, NXPE3, PAX2, PAX3, PDE7B, PJA2, PLAG1, PLEKHH1, PLIN3, PML, PPM1D, RALY, RNF144B, ROBO1, RYR1, SCPEP1, SDAD1, SDK2, SEC24A, SEMA3D, SERINC3, SETBP1, SMG6, SPTAN1, SRP72, SYNM, TBXAS1, TYRP1, VWC2, WASF3, ZC3H3, ZFAT

Column: 427_2023_709_MOESM3_ESM.xlsx-ChEA_analysis-Unnamed_95
Genes (69): ACTA1, ANKDD1A, ARID1B, BMP15, CEP68, COA5, COBL, COL11A1, CPEB3, CRH, CYP26C1, DCC, DTD1, EDC3, EVC2, FAF1, FAM107B, FCHSD2, FGF13, FGF18, FGFBP3, FOXD3, FOXJ3, GABRA5, GRHL3, HSD3B7, HSPA13, HSPD1, IMMP2L, JAM3, LCAT, LRIG3, MAFK, MAP3K1, MAPK10, MC4R, MERTK, METAP2, MRPL52, MTIF2, NIPBL, NOL4, NUMB, NUP133, NXPE3, PCSK5, PDE4D, PDE4DIP, PDE7B, PDRG1, PKD1L1, PLEKHM3, PLIN3, POMC, PPP1R13B, PTPRR, RAB3GAP1, RFTN2, ROBO1, SAE1, SDK2, SEMA3D, SLC22A15, SMG6, SREBF1, TCOF1, TLX3, TRIM59, YWHAH

Column: 427_2023_709_MOESM3_ESM.xlsx-ChEA_analysis-Unnamed_96
Genes (59): ACAD8, ADAMTSL3, AKAP1, AMBRA1, ARID3B, ASAP1, BMPR1B, CEP68, COBL, COL22A1, CTTN, CYP26C1, DCC, EDN3, EYA1, FABP5, FAM107B, GPRC5B, HIPK2, IQCB1, KIF27, KIT, KITLG, LATS2, LMF1, LRRC36, MBD2, METAP2, MKKS, NRXN1, NUP133, NUP54, OPCML, PDE4D, PDE4DIP, PIK3C3, PML, PPP2CA, PSTK, PTPRS, RALY, ROBO1, SAE1, SCARB2, SCPEP1, SDAD1, SDK2, SEC24A, SENP7, SF3B1, SGCD, SLC35F5, SMG6, SREBF1, TBC1D9, TEX14, TTC39A, TXN2, WNK2

Column: 427_2023_709_MOESM3_ESM.xlsx-ChEA_analysis-Unnamed_97
Genes (67): ACOX2, ACOX3, ADAMTSL3, AKAP1, AMBRA1, CASP7, CETN3, CKB, COL14A1, COL22A1, COQ10B, CROCC, CRTC3, DMRT3, DNAH9, DNAJA1, EDN3, EEA1, ELF2, EPS15, EVC2, FABP5, FAF1, FCHSD2, FGF18, FGF5, FOXJ3, FSTL4, GLRA1, GRHL3, GRID1, HIPK2, KYNU, MAP3K1, MCF2, METAP2, MKKS, MMP16, NCOA6, NFAM1, NIPBL, NR3C2, NUP54, NXPE3, OLIG1, PDE7B, PDRG1, PJA2, PLEKHH1, PLEKHM3, POLR1E, PSMB7, PTPRR, RELT, ROBO1, RRN3, RSL1D1, SAE1, SDAD1, SETBP1, SLC22A15, SLC25A38, SRP72, SUN3, TBC1D9, TEX14, XPO6

Column: 427_2023_709_MOESM3_ESM.xlsx-ChEA_analysis-Unnamed_98
Genes (62): ABCB10, ARID1B, ARID3B, BAZ1B, BTAF1, CDH6, CDRT4, COL14A1, CRH, CUX2, CYP1A1, DUSP19, EEA1, EPS15, HIPK2, HS3ST4, IMMP2L, KDM3A, LATS2, LHFPL3, MAP3K1, MAPK10, MATN2, MBD2, MC4R, METAP2, MFAP3, MKKS, MYOF, NFAM1, NRG2, PAX3, PDE4D, PDE4DIP, PDE7B, PDRG1, PLEKHM3, PPARD, PPP2CA, PRMT3, PSMB7, RNF144B, RSPO2, SDAD1, SEC24A, SEMA3D, SENP5, SETBP1, SF3B1, SKI, SLC22A15, SLC35F5, STAB1, STK10, TAOK1, TEX14, THBS2, TNKS2, TRIM59, WWC1, XPO6, ZC3H3

Column: 427_2023_709_MOESM3_ESM.xlsx-ChEA_analysis-Unnamed_99
Genes (59): ADAMTSL3, ALDH16A1, ARB2A, ARID1B, ATL1, CENPE, CETN3, CIB4, COL6A3, COMMD1, COQ10B, CROCC, DDC, DNAJB9, EPS15, FGD6, FGF5, FGF8, FHL1, FOXJ3, GLRA1, GRHL3, HEPACAM2, HIPK2, HSD3B7, HSPA13, ITGA9, KIF1C, KIT, MAP3K1, MAPK10, MARVELD3, MERTK, MRPL52, MVK, NFKBIZ, NUMB, NUP133, NUP54, OPCML, PAX2, PCDHB4, PDE4D, PDE7B, PEX7, PPM1D, PRMT3, RASGEF1B, RRN3, RSL1D1, SCPEP1, SDK2, SENP7, SGCD, SLC25A38, SLC35F5, SRP72, TBC1D9, USP45

Column: 427_2023_709_MOESM3_ESM.xlsx-ChEA_analysis-Unnamed_100
Genes (59): ADAMTSL3, AHCY, ALK, ANKRD50, ARID1B, ARID3B, BRCA1, BTAF1, CENPM, CETN3, COL9A3, DDC, DLGAP1, DUSP19, ETNPPL, ETV4, EYA1, FGD6, FSTL4, GPRC5B, JPH3, KDM3A, KITLG, KRIT1, MERTK, MSI2, MSRB3, MTRF1, MYOF, NCAPD3, NIPBL, NRG2, NRXN1, NUP54, OLIG1, PAX3, PDE5A, PJA2, POLI, POLR1E, POMC, PTPN4, RASGEF1B, RNF144B, RRN3, RSL1D1, SCN9A, SEC24A, SEMA3D, SKI, TBC1D9, TCOF1, TEX14, TMEM71, TNKS2, TRIM59, URB2, WASF3, XPO6

Column: 427_2023_709_MOESM3_ESM.xlsx-ChEA_analysis-Unnamed_101
Genes (59): ABCB10, ACOX3, AHCY, ALDH16A1, ANKRD2, ARB2A, CHD7, COBL, COL11A1, COL22A1, COQ10B, CUX2, DLGAP1, DNAJB9, EDC3, ELF2, ERBB4, ETV4, FABP5, FAT4, FGD6, GPRC5A, GRIK3, HEPACAM2, HSPD1, HSPE1, IGHMBP2, JAM3, KIF22, KRIT1, KYNU, LIMD1, MERTK, MFAP3, MTIF2, NEK1, NIPA2, NRG2, NUDT15, NUP54, PDE4DIP, PIK3C3, PJA2, PLAG1, POMC, PTPN4, RASGEF1B, RELT, RNF144B, RSL1D1, RYR1, SGCD, TAOK1, TAS2R1, TYRP1, URB2, USP45, XPO6, ZMYND10

Column: 427_2023_709_MOESM3_ESM.xlsx-ChEA_analysis-Unnamed_102
Genes (57): ACOX3, ADAMTSL3, ANKS4B, ARB2A, ASAP1, ATL1, BAZ1B, BCAP31, C8B, CD36, CENPM, COMMD1, CROCC, CYP26C1, DNAJB9, ERBB4, EYA1, FCHSD2, FGD6, FGF13, FGF4, FOXJ3, GPR139, GRIK3, HAS2, KDM6B, KLF4, KRIT1, LATS2, LYST, MAP3K4, MED23, METAP2, MSRB3, NCAPD3, NFKBIZ, NRG2, NRXN1, PAX2, PHF2, PJA2, PML, PPARD, PRKG2, RNF144B, SDAD1, SKI, SLC22A15, SLC39A8, SUSD3, TAOK1, TBC1D9, TCTN1, TEX14, TMEM182, TRMT61A, ZMYND10

Column: 427_2023_709_MOESM3_ESM.xlsx-ChEA_analysis-Unnamed_103
Genes (55): ACOX2, ACTA1, AMBRA1, ANKDD1A, ARID1B, BAZ1B, CENPM, DACT1, DLGAP1, DNAJA1, DNAJB9, ELF2, EYA1, FGF5, FOXD3, GAK, GPRC5A, GPRC5B, GRIK2, HAS2, ITGA9, KIF1C, KIF22, KITLG, LATS2, LRIG3, LYST, MCF2, NCAPD3, NIPA2, NUMB, PCSK5, PDE4DIP, PEX7, PPARD, PPM1D, PRX, PSPH, PTPN4, PTPRR, RALY, RASGEF1B, SCARB2, SDAD1, SDK2, SH3GL2, SLC43A1, SRP72, TFCP2L1, TNKS2, TRA2B, TYRP1, URB2, XPO6, ZMYND10

Column: 427_2023_709_MOESM3_ESM.xlsx-ChEA_analysis-Unnamed_104
Genes (53): AHCY, ANKS4B, BAZ1B, CAST, CD36, CENPM, CKB, COMMD1, COQ10B, CROCC, CRTC3, CYP26C1, DLGAP1, EDN3, ELF2, EPS15, ETV4, FBXL22, FCHSD2, GPRC5B, GRID1, HIPK2, IGHMBP2, ITGA9, KDM6B, KIF22, KYNU, LATS2, LRIG3, LRRC32, LYST, MAPK10, MATN2, MBD2, METAP2, NOL4, PCSK5, PDE4DIP, PLIN3, PPM1D, PRKG2, PTPRS, RAB3GAP1, RALY, RET, RNF144B, SDAD1, SDHAF3, SEMA6A, SMG6, STK10, TNKS2, TRA2B

Column: 427_2023_709_MOESM3_ESM.xlsx-ChEA_analysis-Unnamed_105
Genes (52): ACOX3, ACSS2, AKAP1, ALK, ANKDD1A, ANKRD50, BAZ1B, CCNT2, CKB, COQ10B, CRH, DDC, DLGAP1, ETV4, FBXW11, FCHSD2, FGF8, FSTL4, GLRA1, GPRC5A, GRHL3, GRID1, HAS2, HSPA13, JAM3, KIT, LATS2, LILRA6, METTL8, MKKS, MSRB3, MSTN, MVK, NCAPD3, NFAM1, PAX2, PCSK5, PEX7, PJA2, PSMB7, RCSD1, RELT, ROBO1, RSL1D1, SDAD1, SEMA6A, SETBP1, SIAE, SNAP29, SPTAN1, TRA2B, WWC1

Column: 427_2023_709_MOESM3_ESM.xlsx-ChEA_analysis-Unnamed_106
Genes (47): ACSS2, AHCY, AKAP1, ANKRD2, ARB2A, ARID1B, ARID3B, BCAP31, BTAF1, CCDC38, CCNT2, CDH1, CKB, COA5, CRH, DCC, DNAJB9, EDN3, EEA1, ELF2, FBXO28, HSPA13, HSPD1, KIT, MC4R, METTL8, MMP16, MSI2, MYOF, NCAPD3, OPCML, PCSK5, PDE5A, PDE7B, PDRG1, PHF20, PJA2, PSMB7, PSTK, PTPN4, PTPRR, RALGAPA2, RRN3, RSL1D1, SENP7, SETBP1, WASF3

Column: 427_2023_709_MOESM3_ESM.xlsx-ChEA_analysis-Unnamed_107
Genes (54): ABCB10, ACAD8, AHCY, ANKRD50, ARB2A, ATL1, BTAF1, COIL, COL14A1, COL6A3, CRTC3, DTD1, EEA1, ERBB4, EVC2, FCHSD2, HSD3B7, ITGA9, KIF27, MATN2, MBD2, MED23, METAP2, METTL22, MITF, MSI2, MTIF2, MYLK3, NCOA6, NIPBL, NOL4, NRG2, NUMB, NUP54, PDE4D, PDE5A, PDE7B, PEX7, PJA2, PLAG1, PML, PPARD, PSMB7, PSTK, RALY, RNF144B, RRN3, SCPEP1, SEC24A, SLC39A8, STX7, SYNM, TRMT61A, YWHAH

Column: 427_2023_709_MOESM3_ESM.xlsx-ChEA_analysis-Unnamed_108
Genes (49): ACAD8, ACOT11, AMBRA1, ARID1B, ARID3B, BPI, CD48, CEP68, COBL, DCC, EDC3, EDN3, ELF2, FAM131B, FBXO28, FSTL4, GABRA5, GAK, GPRC5A, GRHL3, HADH, IMMP2L, ITGA9, LAMC3, LCLAT1, LINGO2, MAP3K1, MATN2, MED23, NRXN1, PAX3, PDE5A, PLAG1, PPARD, PPP1R13B, RELT, RFTN2, RNF144B, SEMA3D, SENP7, SLC22A15, SLC43A1, TCOF1, TNKS2, TRA2B, VRK1, VWC2, WASF3, YWHAH

Column: 427_2023_709_MOESM3_ESM.xlsx-ChEA_analysis-Unnamed_109
Genes (46): AHCY, AMBRA1, APEH, ASAP1, CASP7, CENPM, CKM, COBL, DCST1, DLL3, EDC3, ELF2, ENKUR, ERBB4, ETV4, FAF1, GRID1, HAS2, IGHMBP2, ITGA9, JAM3, KDM3A, LATS2, LHFPL3, MAP3K1, MAP3K4, MATN2, MBD2, MMP16, MRPL52, NFAM1, NR3C2, NT5DC2, NXPE3, PPARD, PPM1D, PTPRS, RASGEF1B, SDAD1, SEC24A, SENP5, SREBF1, TNKS2, TTC39A, VRK1, WDR17

Column: 427_2023_709_MOESM3_ESM.xlsx-ChEA_analysis-Unnamed_110
Genes (48): ACSS2, AHCY, AMBRA1, BCAP31, CDRT4, CHD7, COL14A1, DCC, DNAH3, DNAJA1, DNAJB9, FAM107B, FCHSD2, FOXJ3, GPRIN2, HAS2, HEPH, HSPD1, IPO4, ITGA9, KIF27, KLF4, KRT71, LATS2, METTL22, MKKS, MRPL52, MTIF2, NFKBIZ, NOCT, NOL4, NRXN1, PAX3, PDE4D, PDE4DIP, POLR1E, PRICKLE4, PSMB7, SEMA3D, SETBP1, SLC22A15, SNCG, STK10, TEX14, TRIM59, TXNRD2, VWDE, XPO6

Column: 427_2023_709_MOESM3_ESM.xlsx-ChEA_analysis-Unnamed_111
Genes (47): ACOX2, AHCY, AKAP1, ANKRD50, ASAP1, ATL1, COBL, DDC, DNAJB9, EHBP1L1, ENKUR, FBXL22, FGD6, GABRA5, GAK, GNPTAB, GRHL3, GRIK3, HSD3B7, KDM3A, KIRREL2, LAMC3, LRIG3, MMP16, MYLK3, NFAM1, NRG2, NUMB, NUP133, NUP54, PDE4DIP, PEX7, POLI, PRMT3, PSMB7, RALY, RASGEF1B, RNF144B, RSPO2, SKI, SLC25A38, SLC43A1, TCOF1, THBS2, TRA2B, TRIM59, TXN2

Column: 427_2023_709_MOESM3_ESM.xlsx-ChEA_analysis-Unnamed_112
Genes (48): AHCY, ANKRD50, ARB2A, ARID1B, ARID3B, BAZ1B, BTAF1, CDH1, CDH6, CENPE, CEP68, CHD7, CHMP4B, CKB, COL6A3, CTTN, CUX2, DLL3, DNAH9, DNAJB9, DOCK2, DSCAM, EDC3, FBXL22, FRMD6, GPRC5B, HSPE1, KLF4, MAPK10, MVK, NIPA2, NOL4, NRXN1, NUMB, NUP54, OPCML, PDE4D, PDE4DIP, POLI, PPP2CA, PRMT3, RELT, RNF144B, SEC24A, SEMA3D, SLC67A1, TFCP2L1, XPO6

Column: 427_2023_709_MOESM3_ESM.xlsx-ChEA_analysis-Unnamed_113
Genes (48): ACAD8, AKAP1, ARID1B, ASIP, BPI, CENPE, COBL, COL11A1, COMMD1, DDC, DLGAP1, DNAJB9, EPS15, EVC2, EYA1, FBXW11, FCHSD2, FGD6, FSTL4, GLRA1, GRIK3, HAS2, HEATR5B, HSPD1, LHFPL3, LINGO2, METTL8, NDUFB1, NEK1, NOL4, OR9A4, PAX2, PDE5A, PLIN3, PRMT3, PRX, RCSD1, RELL1, RELT, RRN3, RSL1D1, SKI, SRP72, TEKT3, TTC39A, TXN2, USP45, XPO6

Column: 427_2023_709_MOESM3_ESM.xlsx-ChEA_analysis-Unnamed_114
Genes (50): ABCB10, ACOT11, ACOX3, ARB2A, BAZ1B, BCAP31, BTAF1, C8B, CD36, CHMP4B, COBL, DLL3, DTD1, FOXD3, FOXJ3, FSTL4, GEMIN7, HIPK2, JAM3, KDM3A, KLF4, LAMC2, LMF1, MAPK10, NDUFB1, NFKBIZ, NRXN1, PIK3C3, PJA2, PPARD, PPM1D, PPP2CA, PSMB7, RELT, RSL1D1, SEC24A, SETBP1, SKI, SLC39A8, SLC43A1, SNCG, STK10, TAOK1, TBC1D9, TCOF1, TCTN1, TRDN, TYK2, WDR17, ZNF516

Column: 427_2023_709_MOESM3_ESM.xlsx-ChEA_analysis-Unnamed_115
Genes (50): ABCB10, ABCG1, AKAP1, ARB2A, ASAP1, BAZ1B, CDRT4, CKB, CROCC, CUX2, CYP26C1, DNAJA1, DOCK2, ETV4, FABP5, FBXO10, GAK, GLRA1, GNG4, GRIK2, HADH, HS3ST4, HSD3B7, HSPE1, IQCB1, ITGA9, KDM3A, KIT, LYST, MAP3K1, MTIF2, NFKBIZ, NRG2, NUDT15, NUP133, OPCML, PKD1L1, PPARD, PPP2CA, PSMB7, RELL1, RFTN2, RRN3, RSPO2, SF3B1, SLC39A7, TBC1D9, TNKS2, ZMYND10, ZNF516

Column: 427_2023_709_MOESM3_ESM.xlsx-ChEA_analysis-Unnamed_116
Genes (47): ABCG1, AMBRA1, ARID1B, BTAF1, CDKL3, CENPM, CROCC, CRYM, DNAH9, ERBB4, EVC2, EYA1, FABP5, FOXD3, GLRA1, GPRIN2, ITGA9, KIT, LRRC32, MAP3K1, MATN2, MBD2, NCOA6, NOTCH2, NRG2, NRXN1, NT5DC2, NUDT15, PCSK5, PDRG1, PIK3C3, PML, PPARD, PPM1D, PPP2CA, PRKG2, RNF144B, RRN3, SETBP1, SH2D5, SRP72, TAOK1, TNKS2, TRA2B, TXNRD2, YWHAH, ZP2

Column: 427_2023_709_MOESM3_ESM.xlsx-ChEA_analysis-Unnamed_117
Genes (49): ACAD8, AMBRA1, ARB2A, CAST, COQ10B, DDC, DLGAP1, DNAH3, DNAJA1, DTD1, EDN3, EMC2, ERBB4, FAM131B, FGD6, FRMD6, GAK, GRIA1, HADH, HIPK2, HSPA13, ITGA9, KDM3A, KIT, LMF1, MARVELD3, MBD2, MED23, MFAP3, MSRB3, MTIF2, MYO9A, NCAPD3, NOCT, PAX2, PDE4D, PDE4DIP, PEX7, PLAG1, PLIN3, PSMB7, RCSD1, ROBO1, SEC24A, SEMA6A, SHC4, TRA2B, TRIM59, VWC2

Column: 427_2023_709_MOESM3_ESM.xlsx-ChEA_analysis-Unnamed_118
Genes (49): AKAP1, ARB2A, ARID3B, ASAP1, ATL1, CD48, CD93, CKB, COA5, COL6A3, DDC, EMC2, FOXJ3, FSTL4, GNG4, GPRC5B, GRHL3, HAS2, HS3ST4, ITPR3, KDM3A, KRIT1, LRIG3, MAP3K1, MAPK10, MARVELD3, METAP2, METTL22, NOCT, NOL4, NOTCH2, NUP133, NXPE3, PAX2, PDE7B, PIK3C3, PJA2, PSPH, RAB3GAP1, RALGAPA2, SCPEP1, SDAD1, SEMA3D, SF3B1, SLC25A38, SLC6A1, SMO, TRMT61A, USP45

Column: 427_2023_709_MOESM3_ESM.xlsx-ChEA_analysis-Unnamed_119
Genes (44): AKAP1, ASAP1, CD48, CENPE, CHMP4B, CKB, COBL, DACT1, DNAJB9, F9, FBXW11, GABRA5, GPRC5A, GRHL3, GRID1, JAM3, KDM3A, KLF4, LMF1, LRIG3, LYST, MARVELD3, MKKS, MTIF2, MVK, NRF1, NRXN1, PEX7, PIK3C3, PJA2, PLEKHH1, PPP2CA, RAB3GAP1, RNF144B, SENP7, SF3B1, SH3GL2, SHC4, SLC25A38, STX7, TAOK1, TRA2B, TTC39A, ZNF780B

Column: 427_2023_709_MOESM3_ESM.xlsx-ChEA_analysis-Unnamed_120
Genes (44): ACOT11, ACTA1, AKAP1, AMBRA1, ANKRD50, ASAP1, CACNA1C, CEP68, CKB, COMMD1, DGAT1, DLL3, DOCK2, ELF2, EPS15, EVC2, FOXJ3, GRIA2, HIPK2, HSPA13, HSPD1, LHFPL3, MARVELD3, METTL8, MSRB3, MTIF2, NCOA6, NIPBL, NRXN1, NUP133, PCSK5, PEX7, POMC, PPARD, PSMB7, RALGAPA2, RALY, RELT, RSL1D1, SKI, SUSD3, TTC39A, ZNF436, ZP2

Column: 427_2023_709_MOESM3_ESM.xlsx-ChEA_analysis-Unnamed_121
Genes (45): ACOT11, ACOT13, AMBRA1, ANKRD50, BAZ1B, CALCB, CENPE, CENPM, DCC, DNAH9, DNAJA1, DNAJB9, DSCAM, EPS15, EYA1, F9, GEMIN7, GLRA1, HIPK2, HSD3B7, IMMP2L, KLF4, LATS2, LMF1, MAPK10, MERTK, MMP16, MTIF2, NDUFB1, NXPE3, OPCML, PDE4D, PITRM1, PPARD, PPM1D, PPP2CA, PRKAG3, PSMB7, RAB3GAP1, SDHAF3, SIAE, SNCG, SRP72, WASF3, ZP2

Column: 427_2023_709_MOESM3_ESM.xlsx-ChEA_analysis-Unnamed_122
Genes (43): ABCB10, ABCG1, AKAP1, ALDH16A1, ARB2A, ARID1B, BCAP31, CACNA1D, CENPE, CTTN, FBXW11, FGD6, GLRA1, GPRIN2, HSPA13, HSPE1, JAM3, LINGO2, LTF, MAP3K1, MBP, MC4R, MCF2, MITF, MKKS, MMP16, MTIF2, NOCT, OPCML, PDE4D, PML, POMC, RALY, RSL1D1, SDAD1, SDHAF3, SEC24A, SEMA3D, SETBP1, SGCD, TRIM59, USP45, ZNF622

Column: 427_2023_709_MOESM3_ESM.xlsx-ChEA_analysis-Unnamed_123
Genes (44): CASP7, CDRT4, CHMP4B, CKB, COL11A1, COL6A3, DNAJA1, ERBB4, ETV4, EVC2, FBXO10, FSTL4, GLRA1, GRHL3, GRID1, HEATR5B, HSPA13, KITLG, MAP3K1, METAP2, METTL8, MVK, MYOF, NCAPD3, NID2, NIPA2, NOTCH2, NPTX1, NT5DC2, OPCML, PDE4DIP, PDE5A, POLR1E, PPM1D, PSMB7, RFTN2, SENP5, SETBP1, SMO, TAOK1, THBS2, TNKS2, TRA2B, TTC39A

Column: 427_2023_709_MOESM3_ESM.xlsx-ChEA_analysis-Unnamed_124
Genes (42): ARID3B, BTAF1, CHMP4B, CLDN17, CROCC, CRYM, DCC, ERBB4, EYA1, FABP5, FBN3, FOXJ3, FRMD6, FSTL4, GNG4, HSPA13, HSPD1, JPH3, KIF22, MARVELD3, MCF2, MERTK, METTL8, NFKBIZ, NPAS3, NRXN1, NT5DC2, OR2B11, PAX3, PJA2, PLXNA4, PPARD, PSMB7, RAB3GAP1, RELL1, RSL1D1, SEC24A, SEMA3D, TRA2B, TRIM59, WDR17, ZNF516

Column: 427_2023_709_MOESM3_ESM.xlsx-ChEA_analysis-Unnamed_125
Genes (38): AK1, AKAP1, ASAP1, BAZ1B, BTAF1, CHMP4B, COBL, COL11A1, CROCC, CRYM, DLGAP1, DLL3, DOCK2, FABP5, FOXJ3, GABRA5, GEMIN7, ITGA9, KIT, MAP3K1, MIIP, MYO9A, NCAPD3, NUP54, PDE4D, PDE4DIP, PITRM1, PML, RALY, RELL1, SLC22A15, SNCG, SOCS4, SRP72, SUSD3, TRDN, ZNF236, ZNF286A

Column: 427_2023_709_MOESM3_ESM.xlsx-ChEA_analysis-Unnamed_126
Genes (40): ABCG1, ABCG2, ACOX3, AHCY, ARB2A, BTAF1, COBL, COL6A3, COQ10B, CROCC, CRYM, CUL1, DTD1, FGD6, GABRA5, GAK, KDM3A, LHFPL3, LRIG3, MATN2, METTL8, MFAP3, MORC1, MSRB3, NRXN1, PDE4DIP, PDILT, PLA2G2E, PSMB7, PTPN4, RALY, RASGEF1B, RELL1, SMAD2, SNCG, SRP72, TEX14, THBS2, TTC39A, TXNRD2

Column: 427_2023_709_MOESM3_ESM.xlsx-ChEA_analysis-Unnamed_127
Genes (38): ACSS2, ANKRD50, ARB2A, ARID1B, CENPM, CKB, CLDN17, COL22A1, DMRT3, DPEP3, ELF2, EPS15, FSTL4, GEMIN7, HIPK2, ITGA9, ITPR3, KLF4, KLHDC4, MARK3, MVK, NCAPD3, NOTCH2, NRG2, PDE4DIP, PDE7B, PLEKHH1, RAB3GAP1, RRN3, RSPO2, SRP72, TAS2R1, TBC1D9, TCOF1, TNKS2, TYRP1, VWC2, ZNF622

Column: 427_2023_709_MOESM3_ESM.xlsx-ChEA_analysis-Unnamed_128
Genes (36): ABCB10, ACOX3, ALDH16A1, ASAP1, CACNA1D, COMMD1, ETV4, EVC2, FAM114A2, FCHSD2, FOXJ3, GNG4, GPR139, GRHL3, KDM3A, KLF4, LHFPL3, LINGO2, MERTK, MSRB3, NOCT, NOTCH2, OLIG1, PLAG1, PLXNA4, PML, PRKG2, RELT, SF3B1, SHC4, SLC43A1, TCOF1, TNKS2, TRA2B, UBE2B, ZNF286A

Column: 427_2023_709_MOESM3_ESM.xlsx-ChEA_analysis-Unnamed_129
Genes (33): ACOX2, ACSS2, AMBRA1, ARB2A, ARID1B, ARID3B, ATL1, CACNA1C, CD36, FABP5, FN3K, GPR139, HS3ST4, HSD3B7, HSPE1, KLF4, LINGO2, NDUFB1, NRG2, NRXN1, NTM, PDE4DIP, PDRG1, RFTN2, SEC24A, SHC4, SLC41A2, SUSD3, TNFRSF9, TRA2B, TTC39A, WASF3, ZNF236

Column: 427_2023_709_MOESM3_ESM.xlsx-ChEA_analysis-Unnamed_130
Genes (33): ARID3B, ASAP1, BCAP31, CBX2, CDRT4, CENPM, EMC2, ETNPPL, FBN3, FGFBP3, KLF4, KRIT1, MED23, MVK, NOCT, NPAS3, PAX2, PKD1L1, PPARD, SDHAF3, SEC24A, SF3B1, SKI, SLC41A2, SLC43A1, SPTAN1, THBS2, TMEM132D, TMEM59L, TTC39A, TXNRD2, TYK2, WDR17

Column: 427_2023_709_MOESM3_ESM.xlsx-ChEA_analysis-Unnamed_131
Genes (33): AK1, ALDH16A1, AMBRA1, BAZ1B, CUL1, DACT1, DNAH9, FAM114A2, FOXJ3, HAS2, HIPK2, HSPE1, ITGA9, MAP3K1, MERTK, METTL8, NRG4, NT5DC2, PDE4DIP, PKD1L1, PLEKHH1, POMC, RHBDD1, RNF144B, SDAD1, SEC24A, SLC25A38, SMAD2, SMYD2, SRP72, TRDN, TXNRD2, ZNF622

Column: 427_2023_709_MOESM3_ESM.xlsx-ChEA_analysis-Unnamed_132
Genes (33): ABCB10, ANKRD50, ARID1B, CACNA1C, CCDC38, CENPE, DMRT3, DNAH9, DTD1, ERBB4, EYA1, FSTL4, GPRC5A, HIPK2, HPS5, IQCB1, ITPR3, JAM3, KLF4, MBD2, METTL8, NCAPD3, NTM, NUMB, PDE4DIP, PML, RHPN1, SDAD1, SEMA3D, SLC25A38, TRA2B, UVRAG, VWC2

Column: 427_2023_709_MOESM3_ESM.xlsx-ChEA_analysis-Unnamed_133
Genes (34): ABCB10, AK1, CACNA1D, CRYM, ELF2, EMC2, FABP5, FOXJ3, GGT7, GNG4, GRID1, HSPD1, IQCB1, KIF27, KIT, KITLG, KLF4, MBP, MERTK, MIIP, MSRB3, MYO9A, NOL4, NRXN1, PPM1D, RAB3GAP1, SEC24A, SF3B1, SPATA7, SYNJ2, TAOK1, TRIM59, TXNRD2, WASF3

Column: 427_2023_709_MOESM3_ESM.xlsx-ChEA_analysis-Unnamed_134
Genes (28): ACSF3, AKAP1, BTAF1, CENPM, CRH, DCC, FCHSD2, FOXD3, FSTL4, GRHL3, HIPK2, ITPR3, MFAP3, MRPL52, NDUFB1, NEK4, NPAS3, NPTX1, NUP54, OPCML, PDE4DIP, PLA2G2E, PML, SF3B1, SNCG, TAOK1, ZNF286A, ZNF622

Column: 427_2023_709_MOESM3_ESM.xlsx-ChEA_analysis-Unnamed_135
Genes (30): AKAP1, ARID3B, ASAP1, BAG5, CNTN6, DNAJA1, EDN3, EPS15, FAM131B, FGD6, GRHL3, INHBC, LATS2, LINGO2, MARK3, MATN2, MBP, METAP2, METTL8, NRF1, PDE4D, PIK3C3, PML, PPP2CA, RNF144B, SKI, TMEM71, TRMT61A, TTC39A, TXNRD2

Column: 427_2023_709_MOESM3_ESM.xlsx-ChEA_analysis-Unnamed_136
Genes (30): ANKRD50, ARID3B, CACNA1C, CAV1, CENPE, CENPM, CLK3, DOCK2, ERBB4, ETNPPL, GLRA1, GPRC5B, GRID1, KDM3A, KLF4, MAP3K1, MAPK10, MARK2, MARK3, MARVELD3, MBD2, MYOF, RELT, SDHAF3, SEC24A, SLC25A38, THBS2, TNKS2, TTC21B, TTC39A

Column: 427_2023_709_MOESM3_ESM.xlsx-ChEA_analysis-Unnamed_137
Genes (28): AHCY, ALDH16A1, BAG5, CBX2, DNAJA1, DTD1, ELF2, ERBB4, FBXO31, FSTL4, HIPK2, HS3ST4, ITGA9, KIT, MARVELD3, MCF2, MERTK, MIIP, PAX3, PDE4DIP, PLXNA4, PRMT3, PSMB7, RSL1D1, SMAD2, SMYD2, SUSD3, WASF3

Column: 427_2023_709_MOESM3_ESM.xlsx-ChEA_analysis-Unnamed_138
Genes (29): ABCB10, ARID3B, COBL, DDC, EPS15, FABP5, FCHSD2, FER, FN3K, HAS2, KLF4, MARK3, MYO9A, NOCT, PDE4DIP, PITRM1, PLAC8L1, PTPN4, RALY, RHBDD1, SEC24A, SF3B1, SLC43A1, SRP72, TAOK1, TBC1D9, TRIM59, TTC39A, UVRAG

Column: 427_2023_709_MOESM3_ESM.xlsx-ChEA_analysis-Unnamed_139
Genes (29): ACOX3, ACSS2, ANKRD50, BCAP31, DMRT3, DNAJA1, FABP5, HIPK2, HMGA2, KLHDC4, LATS2, LRIG3, MAP3K1, MARVELD3, MERTK, METAP2, MFAP3, OLIG1, OPCML, PKD1L1, RAB3GAP1, RALY, RHPN1, SLC25A38, SMAD2, TBC1D9, TRMT61A, TRPV6, UVRAG

Column: 427_2023_709_MOESM3_ESM.xlsx-ChEA_analysis-Unnamed_140
Genes (26): CENPE, CENPM, CKM, COL11A1, COMMD1, DTD1, ETV4, EYA1, GRHL3, HAS2, KDM3A, KLHDC4, MAPK10, MBP, METAP2, METTL8, MMP16, NCAPD3, RALY, SDAD1, TBXAS1, TRAPPC8, TTC39A, UBE2B, UVRAG, WDR17

Column: 427_2023_709_MOESM3_ESM.xlsx-ChEA_analysis-Unnamed_141
Genes (25): ABCB10, AHCY, ALDH16A1, ANKRD50, ARID3B, BAZ1B, CAV1, COL22A1, FABP5, GGT6, HIPK2, HSPA13, KLHDC4, LRIG3, MAFK, NPTX1, NRXN1, PAX2, PDE7B, RELT, RSL1D1, SEC24A, SYNJ2, TRIM59, ZNF622

Column: 427_2023_709_MOESM3_ESM.xlsx-ChEA_analysis-Unnamed_142
Genes (26): AKAP1, AMBRA1, ANKRD50, CBX2, CENPM, COQ10B, DTD1, EIF2S2, EPS15, FOXJ3, JAM3, KIF27, KITLG, KLF4, MAP3K1, MARK3, MBD2, METAP2, MSRB3, MYO15A, PDE5A, PLAG1, PLEKHM3, TRMT61A, UBE2B, VWC2

Column: 427_2023_709_MOESM3_ESM.xlsx-ChEA_analysis-Unnamed_143
Genes (23): AHCY, ALDH16A1, ARID1B, ATL1, CLK3, CNTN6, CROCC, EPS15, EVC2, EYA1, FANCA, FOXJ3, HSPD1, MERTK, MRPL52, NCAPD3, OPCML, PDE4DIP, PDE7B, PLXNA4, PPM1D, RHBDD1, RTP3

Column: 427_2023_709_MOESM3_ESM.xlsx-ChEA_analysis-Unnamed_144
Genes (23): CAV1, CENPM, EVC2, HIPK2, HMGA2, HPS5, HSD3B7, LAMC3, LRP1B, NOCT, PDE4DIP, PTPN4, RELT, RNF144B, RRN3, RSL1D1, SLC43A1, THBS2, TMEM132D, TRDN, TRMT61A, TXNRD2, WASF3

Column: 427_2023_709_MOESM3_ESM.xlsx-ChEA_analysis-Unnamed_145
Genes (21): ACTA1, AMBRA1, CBX2, CDRT4, CXCL10, EIF2S2, EMC2, EVC2, JAM3, KITLG, KLF4, LHFPL3, MCF2, NOL4, PDE7B, RAB3GAP1, RSL1D1, SLC43A1, SMAD2, SYNJ2, ZC3H3

Column: 427_2023_709_MOESM3_ESM.xlsx-ChEA_analysis-Unnamed_146
Genes (20): ABCB10, ACSF3, ASAP1, BCAP31, CHD7, CKM, DNAJA1, EVC2, FABP5, FER, FSTL4, GPRC5B, INHBC, LRIG3, MBD2, METAP2, MYO9A, RHBDD1, SDAD1, UVRAG

Column: 427_2023_709_MOESM3_ESM.xlsx-ChEA_analysis-Unnamed_147
Genes (18): AMACR, ANKRD50, CLK3, COL22A1, CROCC, CYP26C1, DUSP19, FABP5, FANCA, FCHSD2, FOXJ3, GGT7, HS3ST4, HSPA13, MTIF2, RFTN2, SLC25A38, TMEM71

Column: 427_2023_709_MOESM3_ESM.xlsx-ChEA_analysis-Unnamed_148
Genes (19): AKAP1, CROCC, CUX2, DBI, FBXO31, HMGA2, HSPA13, KLHDC4, LATS2, MAP3K1, MAPK10, MBD2, MMP16, MYO9A, PDE4DIP, PLEKHH1, PML, TMEM114, VWC2

Column: 427_2023_709_MOESM3_ESM.xlsx-ChEA_analysis-Unnamed_149
Genes (20): ARID3B, CENPE, CENPM, CTTN, EPS15, FOXJ3, GABRA5, HS3ST4, MAFK, MMP16, NEK4, NOL4, PPP2CA, PTPN4, REEP1, SCPEP1, SKI, SYNJ2, TBXAS1, TCOF1

Column: 427_2023_709_MOESM3_ESM.xlsx-ChEA_analysis-Unnamed_150
Genes (19): ACOX2, ARHGAP26, BTAF1, COL22A1, EVC2, FABP5, FGF18, FSTL4, KIAA1549, KLF4, PDE4DIP, POMC, PTPN4, SERINC3, SETBP1, SLC25A38, TNKS2, TRPV6, UBE2B

Column: 427_2023_709_MOESM3_ESM.xlsx-ChEA_analysis-Unnamed_151
Genes (19): ABCB10, ARB2A, BMPR1B, CENPM, CRH, EIF2S2, ERBB4, EYA1, GRHL3, LMF1, MBD2, MERTK, METAP2, POLI, SAE1, SETBP1, TAOK1, TBXAS1, TNFRSF9
